Paper: PMC6670138
Gene lists read by software from the paper's tables and supplementary files (Rummagene). Names were converted to human gene symbols, whatever the organism studied; row order is not kept.

Column: 40425_2019_668_MOESM1_ESM.docx-0-Antibody
Caption: for 30 min, at 4 °C, with the antibodies (Abs) listed in Additional file **1**  Table S1. Antibodies used in flow cytometry. Table S2. Antibodies used in immunostaining. (DOCX 24 kb)
Genes (8): CD4 CD44 IL6R IL6ST ITGA6 PECAM1 PROM1 PTPRC
